Paper: PMC12088823
Gene lists read by software from the paper's tables and supplementary files (Rummagene). Names were converted to human gene symbols, whatever the organism studied; row order is not kept.

Column: main.nxml-Table_2-Variable_name
Genes (26): DYNC1LI2 LRP2BP DNAH6 MLH1 EVL PGA3 TMEM170A FIS1 ARHGDIG C1orf216 MAP10 GPR52 EXO5 SLC12A6 RAB19 DSC1 SCLT1 UCP2 GFOD1 WNT5A COX16 NR2C2AP UGT3A1 DIXDC1 SP110 GP6
